Paper: PMC8915947
Source: Rummagene, which extracts columns of genes from supplementary tables. Genes are given as human symbols even where the study used another organism, and not in the table's order.

Column: v1.xml-Table_1-Disorder
Genes (9): OAS1 STAT3 TBK1 STAT1 PIK3R1 JAK1 PDCD1 PIK3CG CTLA4

Column: v1.xml-Table_1-Mutation
Genes (6): JAK1 CTLA4 OAS1 TBK1 STAT3 STAT1
